Paper: PMC12143990 (part 2 of 4)
Gene lists read by software from the paper's tables and supplementary files (Rummagene). Names were converted to human gene symbols, whatever the organism studied; row order is not kept.

Column: 401_2025_2901_MOESM2_ESM.xlsx-S10-Unnamed_1
Genes (2076): AARSD1, ABAT, ABCA2, ABCB9, ABCC10, ABCD4, ABCE1, ABHD10, ABHD12, ABHD17A, ABHD8, ABI1, ABI2, ABLIM2, ABLIM3, ABR, ACAA1, ACAA2, ACAD8, ACAP3, ACBD5, ACBD7, ACIN1, ACOT8, ACOX3, ACSL6, ACTA2, ACTL6B, ACTN1, ACTN4, ACTR1B, ACTR2, ACVR1B, ADAM11, ADAM15, ADAM23, ADARB2, ADCY2, ADCY3, ADCYAP1R1, ADD3, ADGRB2, ADGRL2, ADGRL3, ADIPOR1, ADIPOR2, ADK, ADNP, AFMID, AGAP1, AGAP2, AGAP3, AGRN, AGTPBP1, AHDC1, AHSA1, AIFM1, AIFM3, AIP, AK1, AK2, AKAP11, AKAP8L, AKAP9, AKIP1, AKIRIN1, AKT1, AKT3, ALDH4A1, ALG3, ALKBH6, AMPD2, AMZ2, ANAPC11, ANAPC2, ANAPC4, ANK2, ANK3, ANKHD1, ANKRD10, ANKRD11, ANKRD16, ANKRD18A, ANKRD24, ANKRD28, ANKRD6, ANKS3, ANKS6, ANLN, ANXA5, ANXA6, ANXA7, AOPEP, AP1B1, AP1S1, AP1S2, AP2B1, AP3B1, AP3D1, AP3S1, APBB1, APBB2, APC, APEH, APLN, APLP1, APLP2, APMAP, APOL2, APP, APRT, APTX, ARAP2, ARFGAP2, ARFIP2, ARHGAP17, ARHGAP21, ARHGAP23, ARHGAP32, ARHGAP44, ARHGEF10L, ARHGEF11, ARHGEF12, ARHGEF37, ARHGEF4, ARHGEF9, ARL10, ARL16, ARL2, ARL2BP, ARL6IP4, ARL8B, ARMC10, ARMCX2, ARMCX3, ARMCX5-GPRASP2, ARNT2, ARPC1B, ARPC4, ARRB1, ARRB2, ART3, ARVCF, ASB3, ASIC3, ASPH, ASPHD1, ASPNAT, ASPSCR1, ASS1, ATG10, ATG13, ATG16L1, ATG4C, ATG4D, ATG7, ATG9A, ATL1, ATN1, ATOX1, ATP13A2, ATP1A2, ATP1B3, ATP2A2, ATP2B1, ATP2B2, ATP5F1C, ATP5MC2, ATP5MJ, ATP5MK, ATP5PF, ATP6V0D1, ATP9B, ATXN1, ATXN2, ATXN2L, AXIN1, AZGP1, AZIN2, B3GAT1, B4GALT7, BABAM1, BACC1, BACE1, BAD, BAIAP2, BAP1, BAX, BAZ1B, BBIP1, BBS2, BCAN, BCAS1, BCAS2, BCAT2, BCCIP, BCHE, BCL11A, BCL2L1, BCR, BCS1L, BDH2, BDP1, BEST1, BEX4, BICDL1, BLOC1S1, BLOC1S2, BOK, BOLA2-SMG1P6, BORCS8, BORCS8-MEF2B, BRD10, BRD7, BRD8, BRD9, BRK1, BRSK1, BRSK2, BRWD1, BSCL2, BTBD3, BTN2A1, BUB3, BUD23, C11orf58, C12orf76, C16orf89, C1QTNF1, C21orf91, C2CD2L, C4B, C6orf136, C6orf52, CA11, CA14, CAB39L, CABP1, CACFD1, CACNA1A, CACNG3, CACNG7, CADM1, CADPS, CADPS2, CALD1, CALML4, CAMK1, CAMK2A, CAMK2B, CAMK2D, CAMK2G, CAMLG, CAMSAP1, CAMSAP2, CAMTA1, CAMTA2, CANX, CAPG, CAPN3, CAPS, CARD19, CARM1, CARMIL1, CARMIL2, CARNS1, CARS1, CARS2, CASKIN1, CAST, CBARP, CBR1, CBR4, CBS, CBX5, CBX7, CBY1, CC2D1B, CCDC106, CCDC124, CCDC136, CCDC163, CCDC82, CCDC88A, CCDC91, CCM2, CCNH, CCNL2, CCNQ, CCSER2, CD151, CD163L1, CD22, CD320, CD34, CD46, CD82, CD99, CDC16, CDC27, CDC42EP4, CDC42SE2, CDH22, CDIP1, CDK11B, CDK13, CDK14, CDK16, CDK18, CDK19, CDK20, CDK2AP1, CDK5, CDK5RAP2, CDKN1C, CDS1, CELF2, CELF5, CELF6, CENPT, CENPX, CEP170, CEP290, CEP57, CEP68, CERCAM, CERS1, CERS2, CERS4, CERS6, CES4A, CFAP119, CFAP68, CFC1, CFC1B, CFL2, CGREF1, CHADL, CHCHD5, CHD1L, CHD5, CHN2, CHORDC1, CHPT1, CHST10, CHST6, CHURC1, CIAO2B, CIB1, CIB2, CIBAR1, CIC, CIRBP, CIT, CIZ1, CKB, CKMT1B, CKS1B, CLASP1, CLASP2, CLASRP, CLCC1, CLDN11, CLDND1, CLEC16A, CLEC2L, CLIP1, CLIP2, CLN3, CLNS1A, CLPTM1, CLPTM1L, CLPX, CLSTN1, CLTA, CLTB, CLTC, CLUH, CMAS, CNDP2, CNIH2, CNN3, CNPPD1, CNPY3, CNTN2, COA5, COBL, COG1, COG7, COL16A1, COL5A3, COLEC12, COMMD3, COMMD4, COMMD6, COMMD9, COMT, COMTD1, COPB1, COPB2, COPE, COPS4, COPS7A, COPS9, COQ4, COQ7, COX11, COX16, COX17, COX20, COXFA4L2, CPEB2, CPNE1, CPNE2, CPNE5, CPNE6, CPOX, CPSF7, CPT1A, CPT1C, CRACDL, CRAT, CRB2, CREBZF, CRELD1, CREM, CRIP2, CRLS1, CRTC1, CRYAB, CRYZ, CRYZL1, CSAD, CSDE1, CSNK1A1, CSNK2A2, CTBP1, CTDSP2, CTDSPL, CTIF, CTNNA1, CTNND2, CUL1, CYB5R2, CYBC1, CYGB, CYP2J2, CYRIB, CYTH2, CZIB, DAAM2, DAB2IP, DAG1, DAP3, DARS1, DAZAP1, DBN1, DBNDD2, DBNL, DCAF10, DCAF16, DCAF5, DCLK1, DCLK2, DCTN1, DCTN3, DCUN1D1, DCUN1D5, DDA1, DDOST, DDR1, DDX10, DDX19B, DDX39A, DDX39B, DDX42, DECR2, DEF8, DEMA1, DENND4A, DENND5A, DEPDC5, DGCR6, DGCR6L, DGUOK, DHRS12, DHRS4, DHX36, DIMT1, DIPK1B, DKK3, DLG1, DLG3, DLG4, DLGAP3, DLGAP4, DMAC2, DMPK, DMRTC1B, DMTF1, DMTN, DNAJB2, DNAJC13, DNAJC17, DNAJC19, DNAJC4, DNAJC7, DNAJC9, DNM1, DNM1L, DNM2, DNM3, DOC2A, DOCK1, DOCK10, DOCK5, DOCK7, DOCK9, DONSON, DPF2, DPH5, DPP7, DPYSL4, DR1, DRG2, DST, DTNA, DUS4L-BCAP29, DUT, DVL1, DXO, DYNC1LI1, DYNC2LI1, DYNLL1, DYNLL2, DYNLRB1, DYNLRB2, DZIP3, EBPL, ECHDC2, ECHS1, ECI2, EDEM2, EEF1AKMT2, EEF1B2, EFHD2, EFTUD2, EGFL7, EGLN3, EHBP1, EI24, EIF2AK4, EIF2B4, EIF3C, EIF4E2, EIF4ENIF1, EIF4G1, EIF5, ELAVL3, ELFN2, ELMO2, ELMOD3, ELOB, ELOC, ELOVL1, EMC10, EMC2, EMID1, ENAH, ENOSF1, ENPP2, ENSA, ENTREP3, ENY2, EOLA1, EP300, EPB41L1, EPB41L2, EPB41L3, EPDR1, EPHX1, EPS15L1, ERBIN, ERCC1, ERGIC1, ERI3, ERLEC1, ERLIN2, ERMARD, ERVK3-1, ESYT2, ETFA, ETFDH, ETFRF1, ETHE1, ETNPPL, EVA1C, EVI5, EVI5L, EVL, EWSR1, EXD2, EXOC1, EXOC3, EXOC4, EXOC7, EXOSC1, EXOSC9, EXTL1, EXTL2, EZH1, FAAH, FAAP20, FABP3, FAIM2, FAM107A, FAM107B, FAM120AOS, FAM131A, FAM131C, FAM13B, FAM162B, FAM163B, FAM168A, FAM168B, FAM184A, FAM193B, FAM219A, FAM219B, FAM228B, FAM234A, FAM241B, FAM53B, FAM81A, FARSB, FASTK, FASTKD1, FASTKD4, FAXDC2, FBRSL1, FBXL15, FBXO2, FBXO25, FBXO44, FBXO7, FBXO8, FBXW11, FCF1, FCHO1, FDPS, FEZ1, FEZ2, FGF1, FHIT, FHL1, FHL2, FIP1L1, FIS1, FKBP1B, FKBP2, FKRP, FLCN, FLNA, FLYWCH1, FMN2, FMNL1, FMNL2, FNBP1, FNDC5, FNTA, FOLH1, FPGS, FSD1, FSTL5, FUBP3, FUNDC2, FUOM, FUS, FUT8, FXYD1, FXYD5, FYN, FYRD1, G3BP2, GAB2, GABRA5, GABRD, GAK, GALNT13, GALNT8, GALNT9, GAP43, GARNL3, GAS2L1, GAS6, GATD1, GCA, GDAP1L1, GEMIN6, GFUS, GGA1, GGCT, GGH, GGTA1, GIGYF2, GIPC1, GIT1, GLYR1, GMFB, GMFG, GNAS, GNB1, GNB1L, GNG7, GNL1, GOLGA2, GOLGA4, GOLM1, GOLT1B, GPAT4, GPBP1, GPN2, GPR137, GPRASP2, GPRC5B, GPSM2, GPX4, GRHPR, GRIA1, GRIA2, GRIN1, GRIN2C, GRIPAP1, GRK2, GSN, GSTA4, GSTK1, GTF2A2, GTF2H2, GTF2H2C, GTF2H5, GTF2I, GTF2IRD1, GTF3A, GUK1, GXYLT2, GYG1, H2AC6, H2AZ2, HACL1, HADHA, HAGH, HAGHL, HAPLN2, HCFC1R1, HCFC2, HCST, HDAC10, HDAC11, HDAC3, HDAC8, HDGF, HDGFL2, HDGFL3, HEATR5B, HECTD4, HEMK1, HERC4, HES6, HEY2, HHATL, HID1, HIF1A, HIF3A, HIGD1A, HIGD1B, HIKESHI, HINT3, HIPK2, HLA-A, HM13, HMGB1, HMGB2, HMGN1, HNRNPA1, HNRNPC, HNRNPD, HNRNPDL, HNRNPH1, HNRNPK, HNRNPM, HNRNPR, HP, HP1BP3, HPCAL1, HPS5, HR, HS1BP3, HS3ST2, HSCB, HSD17B14, HSD17B4, HSD17B6, HSD17B7, HSF1, HSF4, HSP90AA1, HSPA12A, HSPA12B, HSPH1, HTD2, HTRA1, HTRA2, ICMT, ICOSLG, ID4, IDH3A, IDI1, IFI16, IFI27L1, IFI27L2, IFNAR2, IFT22, IFT25, IFT27, IFT38, IFT52, IGSF11, IK, IKBKG, IL17RC, ILF3, ILK, ILRUN, IMMP1L, IMPDH2, INCENP, ING4, ING5, INO80C, INPP4B, INPPL1, INTS10, INTS11, INTS12, IP6K2, IPO7, IQCJ-SCHIP1, IQSEC1, IQSEC2, IRF3, ISOC2, IST1, ITGB1, ITGB1BP1, ITGB4, ITM2A, ITPA, ITPR1, ITPRID2, ITSN1, IVD, IZUMO4, JADE2, JAKMIP2, JDP2, JKAMP, JMJD6, JOSD2, KALRN, KANK2, KANSL3, KAT2B, KAT5, KAT6B, KATNB1, KATNBL1, KCNAB2, KCNC4, KCNH2, KCNH3, KCNIP2, KCNMA1, KCNN1, KCNQ2, KCTD17, KCTD3, KHDRBS2, KIAA0408, KIAA0513, KIF1A, KIF21A, KIF3A, KIF6, KIRREL3, KLC1, KLC2, KLHL2, KLHL21, KLHL22, KLHL5, KLHL7, KLRC2, KMT2E, KNDC1, KNSTRN, KPNA5, KTN1, KYAT3, LACC1, LAMA4, LAMP2, LAMP5, LAMTOR3, LAMTOR4, LARP1, LARS1, LAS1L, LBHD1, LDLRAD4, LENG8, LETMD1, LGI3, LHX2, LIMCH1, LIMS2, LIN37, LIN7A, LIN7B, LIPA, LIPE, LLGL1, LMAN2, LMF2, LMTK1, LNP1, LOC102723996, LOC102724560, LOC102724594, LONP2, LPAR1, LRCH4, LRP8, LRRC20, LRRC24, LRRC28, LRRC32, LRRC40, LRRC4B, LRRC75B, LRRFIP1, LRRFIP2, LRSAM1, LSM14B, LSM5, LTAP1, LTBP3, LUC7L2, LUC7L3, LY6E, LYNX1, LYRM1, LZIC, LZTS2, LZTS3, MACF1, MACROH2A1, MAD1L1, MADD, MAFF, MAG, MAGED1, MAGED2, MAGI1, MAGI2, MAGI3, MAL, MALSU1, MAN1B1, MAOB, MAP2, MAP2K1, MAP2K2, MAP3K10, MAP4, MAP4K4, MAP7D1, MAPDA, MAPK10, MAPK11, MAPK3, MAPK9, MAPKAP1, MAPRE3, MARCHF2, MARCHF7, MARCHF8, MARF1, MARK2, MARK3, MARK4, MARS1, MAST3, MAST4, MATK, MATR3, MAZ, MBD1, MBD3, MBNL2, MBP, MCAM, MCF2L, MCRIP1, MCRIP2, MDH2, ME2, MEAF6, MED14, MED24, MED27, MED4, MEF2A, MEF2D, MEGF8, METTL26, METTL6, MFF, MFSD11, MFSD12, MGAT4B, MGRN1, MIA2, MIB2, MICOS13, MIF4GD, MITD1, MKNK1, MKNK2, MLF1, MLLT1, MLXIPL, MLYCD, MMAB, MMS19, MNT, MOB1A, MOBP, MOG, MOK, MON1A, MORF4L1, MPDZ, MPND, MPRIP, MPST, MPV17, MRNIP, MRPL18, MRPL20, MRPL23, MRPL32, MRPL38, MRPL43, MRPL44, MRPL47, MRPL52, MRPL55, MRPS10, MRPS11, MRPS18A, MRPS18B, MRPS18C, MRPS25, MRPS26, MRPS28, MRPS33, MRPS5, MRTO4, MSI1, MSI2, MSRA, MT3, MTCH2, MTERF2, MTFR1L, MTG1, MTHFD1, MTHFD2L, MTIF3, MTMR1, MTMR14, MTMR3, MTO1, MTREX, MTSS2, MTUS1, MTX1, MTX2, MXI1, MYADM, MYBPC1, MYH10, MYH14, MYL12A, MYL5, MYL6, MYO18A, MYO6, MYOT, MYRF, MZT2B, N4BP2L2, NAA38, NAB2, NADK, NADSYN1, NAGK, NAGPA, NALCN, NAP1L4, NAPA, NARS2, NASP, NAT14, NAV1, NBN, NCAM1, NCAPH2, NCDN, NCKAP1, NCOR2, NDRG2, NDRG3, NDRG4, NDST2, NDUFA3, NDUFAF1, NDUFAF5, NDUFAF6, NDUFB5, NDUFS8, NECAB2, NEDD8, NEK1, NEK11, NELFCD, NENF, NEURL1, NFE2L1, NFIC, NFIX, NFKB2, NGLY1, NHERF2, NICN1, NIPA1, NIPAL3, NIPSNAP1, NISCH, NME2, NME4, NMNAT1, NMNAT2, NMRAL1, NMT2, NOC2L, NOC4L, NOL11, NOP56, NOSIP, NOTCH1, NOTCH2NLA, NOVA1, NOXA1, NPDC1, NPIPA1, NPIPA5, NPIPA9, NPIPB3, NPIPB5, NPL, NPM1, NPM2, NPTN, NQO2, NR1D2, NR2C2AP, NRBP1, NRCAM, NRN1, NRSN2, NRXN2, NSMAF, NSMCE1, NSMCE4A, NT5C2, NUB1, NUBP2, NUDT1, NUDT5, OARD1, OAZ1, OBSL1, OCEL1, OCIAD2, ODF2L, OGDH, OGDHL, OGFRL1, OMG, OPALIN, OPHN1, ORC4, OS9, OSBPL1A, OSBPL2, OSBPL8, OSBPL9, OXR1, P2RX7, P3H4, P4HA1, P4HTM, PABIR2, PACC1, PACRGL, PACS2, PACSIN2, PAIP1, PALLD, PALM, PAN2, PARP1, PARP6, PATL1, PAX6, PAXX, PBX2, PCBP2, PCBP3, PCDH1, PCDHGC3, PCGF5, PCM1, PCMT1, PCNP, PCP4, PCSK1N, PCSK6, PCYT2, PDAP1, PDCD10, PDCD4, PDCD6, PDE2A, PDE4DIP, PDE8A, PDE9A, PDHA1, PDLIM2, PDLIM7, PDP1, PDS5B, PDZD4, PEAK1, PEBP4, PEF1, PEG3, PET100, PEX16, PEX19, PEX3, PEX5, PFDN1, PFKFB3, PFKP, PGAP2, PGS1, PHB2, PHC1, PHC2, PHF14, PHF2, PHF21A, PHKG2, PHLDB1, PHLDB3, PHPT1, PICALM, PICK1, PIDD1, PIERCE1, PIH1D1, PIKFYVE, PIP4K2B, PIP4P2, PIP5K1C, PIPOX, PKD1, PKIA, PKP4, PLA2G12A, PLA2G4C, PLAAT4, PLCB2, PLD3, PLEC, PLEKHA5, PLEKHA6, PLEKHB1, PLEKHH1, PLLP, PLOD1, PLOD2, PLOD3, PLP1, PLSCR4, PLXDC1, PLXNB1, PLXNB3, PLXND1, PMF1-BGLAP, PMP2, PMP22, PMPCB, PMS2, PNKD, PNPLA6, PNPT1, POGK, POLB, POLE4, POLG, POLK, POLM, POLR2F, POLR2I, POLR2J3, POLR3GL, POMGNT2, POMT2, PPDPF, PPFIA1, PPFIA3, PPFIBP1, PPIL1, PPIL6, PPP1R12B, PPP1R12C, PPP1R15B, PPP1R1A, PPP1R21, PPP1R3F, PPP1R9A, PPP2R2B, PPP2R3C, PPP3CA, PPP3CB, PPP3CC, PPP4R3B, PPP6C, PPP6R2, PPP6R3, PRCD, PRCP, PRELID1, PRELID3A, PREPL, PREX1, PRKACB, PRKAR1B, PRKCSH, PRODH, PRPF18, PRPF3, PRPF31, PRPF38A, PRPF38B, PRPF40A, PRPF40B, PRR13, PRRC2A, PRRC2B, PRRC2C, PRRT1, PRTFDC1, PRUNE2, PSD, PSIP1, PSMA3, PSMB1, PSMB10, PSMB9, PSMC6, PSMD4, PSME1, PSMG4, PSTPIP1, PTBP1, PTEN, PTGDS, PTGES3, PTGR2, PTK2, PTP4A2, PTP4A3, PTPN12, PTPN23, PTPRA, PTPRD, PTPRF, PTPRS, PTPRZ1, PUF60, PUM1, PWWP2B, PWWP3A, PXK, PYCR1, PYGB, PYROXD2, QDPR, QKI, QSOX1, R3HDM2, RAB11FIP3, RAB15, RAB1A, RAB22A, RAB31, RAB34, RAB3GAP1, RAB40B, RAB4A, RAB5C, RABEPK, RABGAP1, RABGAP1L, RABGGTB, RACK1, RAD23B, RAD51C, RAD51D, RAI1, RAI2, RALB, RALGDS, RALGPS1, RAMP1, RAN, RANBP3L, RANGAP1, RAP1GAP, RAP1GAP2, RAPGEF1, RAPGEF3, RAPGEF5, RAPGEFL1, RARRES2, RASA4, RASA4B, RASAL1, RASGEF1B, RASGRF1, RASIP1, RASSF2, RASSF4, RBBP9, RBFOX2, RBFOX3, RBIS, RBM23, RBM26, RBM3, RBM39, RBM4, RBM48, RBM5, RBPJ, RCC1, RCE1, RECQL5, REEP5, RELL2, REPS1, RER1, RERE, RETREG3, REX1BD, REXO1, RFFL, RGN, RGR, RGS12, RHBDD3, RHOA, RHOC, RHOQ, RHOT1, RHPN1, RIF1, RIMS1, RLIG1, RMDN1, RMP64, RNASEH2B, RNASET2, RNF111, RNF126, RNF14, RNF149, RNF157, RNF167, RNF181, RNF19B, RNF20, RNF31, RNF44, RNF8, RNH1, RNPC3, RNPS1, ROM1, RPAIN, RPL10, RPL17-C18orf32, RPL23, RPL26L1, RPL28, RPL41, RPL5, RPL7A, RPL9, RPLP0, RPN2, RPP21, RPS12, RPS3, RPS4Y1, RPS6KA4, RPS6KB2, RPS8, RPUSD1, RRAGB, RRAGD, RRN3, RRP1, RRP8, RSAD1, RSKR, RSPH1, RSRP1, RSU1, RTEL1, RTF1, RTF2, RTKN, RTN3, RTN4, RTN4IP1, RUBCN, RUFY1, RUFY2, RUFY3, RUSC1, RUSC2, RUVBL1, RWDD1, RXRB, RYR1, S100A1, S100A13, S100A4, SAC3D1, SAMD4A, SAP30BP, SARS1, SASH1, SAT2, SCAF1, SCAF4, SCAMP3, SCARA3, SCARB1, SCGB2B2, SCNM1, SCOC, SCPEP1, SCRIB, SDF2, SDHA, SDHAF2, SDHAF4, SDR39U1, SEC14L1, SEC14L2, SEC16A, SEC31A, SEC61B, SECISBP2L, SELENOM, SELENOP, SEM1, SEMA4D, SEMA6A, SENP5, SEPTIN10, SEPTIN11, SEPTIN2, SEPTIN4, SEPTIN8, SERGEF, SERHL2, SERP1, SERP2, SERPINB1, SERPINB6, SESTD1, SETD5, SEZ6L2, SF3A3, SF3B6, SFSWAP, SGCE, SGK1, SGMS1, SGTB, SH2B1, SH3BGR, SH3BP2, SH3GL3, SHANK1, SHISA5, SHISA6, SHROOM1, SHTN1, SIGIRR, SIPA1L1, SIRT2, SIRT5, SIX5, SKA2, SLC12A5, SLC17A7, SLC20A2, SLC25A25, SLC25A39, SLC25A40, SLC25A48, SLC26A11, SLC2A6, SLC2A8, SLC35B3, SLC35H1, SLC37A4, SLC38A6, SLC39A12, SLC39A13, SLC39A4, SLC43A2, SLC44A1, SLC44A2, SLC48A1, SLC50A1, SLC5A11, SLC66A2, SLC67A1, SLC6A11, SLC6A13, SLC6A9, SLC75A1, SLC8A1, SLCO1A2, SLCO1C1, SLCO4A1, SLMAP, SLTM, SMAP1, SMARCA4, SMARCB1, SMARCC2, SMARCD1, SMARCD3, SMG6, SMG7, SMIM26, SMIM29, SMIM7, SMN1, SMN2, SMOC1, SMPD4, SMS, SMYD3, SNAP25, SNAP91, SNAPC5, SNORC, SNRNP70, SNRPB, SNRPD1, SNRPG, SNRPN, SNUPN, SNX14, SNX19, SNX22, SNX25, SNX5, SOBP, SOHLH1, SORBS1, SORBS3, SP3, SPACA6, SPAG7, SPATA20, SPHK2, SPINDOC, SPIRE1, SPOCK3, SPOP, SPP1, SPRED2, SPSB3, SPTAN1, SPTBN2, SRC, SRCAP, SRCIN1, SRD5A1, SRGAP3, SRM, SRP19, SRPK2, SRRD, SRRM1, SRSF1, SRSF10, SRSF11, SRSF2, SRSF3, SRSF5, SRSF7, SSBP2, SSBP3, SSBP4, SSR1, ST18, ST3GAL4, ST3GAL5, ST6GALNAC6, STARD10, STARD3NL, STARD4, STIM1, STK25, STK39, STMN2, STMN4, STOML1, STRADA, STRBP, STRIP1, STRN4, STX2, STXBP1, STXBP3, STXBP6, SULF2, SULT1A4, SUN1, SUN2, SUPT20H, SWI5, SYAP1, SYNE1, SYNGAP1, SYNGR1, SYNGR2, SYNJ1, SYNJ2, SYP, SYT3, SZRD1, TAC1, TACC1, TACC2, TAF15, TAF6L, TAFA5, TAFAZZIN, TALDO1, TARBP1, TARS2, TATDN1, TATDN3, TBC1D10A, TBC1D12, TBC1D17, TBC1D3C, TBC1D7, TBC1D9B, TBK1, TCAF1, TCEA1, TCEA2, TCEAL4, TCEAL9, TCERG1L, TCF3, TCF4, TCF7L2, TCP1, TEAD2, TECPR1, TECR, TEDC1, TEPSIN, TERF1, TESK1, TESPA1, TEX26, TEX261, TEX30, TFCP2, TFE3, TFEB, TFG, TGFB3, TGOLN2, THAP4, THOC3, THOP1, THTPA, TIAM1, TIE1, TJAP1, TJP1, TLE4, TLE5, TLK2, TM7SF2, TMC6, TMCC2, TMEFF2, TMEM107, TMEM125, TMEM126A, TMEM126B, TMEM127, TMEM128, TMEM132A, TMEM134, TMEM144, TMEM145, TMEM14B, TMEM151B, TMEM165, TMEM175, TMEM18, TMEM184B, TMEM222, TMEM230, TMEM235, TMEM259, TMEM35A, TMEM42, TMEM50A, TMEM59, TMEM63B, TMEM9, TMEM98, TMEM9B, TMOD2, TMTC4, TMUB2, TMX2, TNFSF12, TNIP2, TNK2, TNNT2, TNPO1, TNS1, TNS2, TNXB, TOGARAM1, TOMM34, TP53TG5, TPD52, TPD52L1, TPD52L2, TPM1, TPM3, TPP1, TPPP3, TPRA1, TPRN, TPST2, TRAFD1, TRAK2, TRAP1, TRAPPC1, TRAPPC12, TRAPPC2L, TRAPPC5, TRAPPC6B, TRIM16, TRIM28, TRIM37, TRIO, TRIP4, TRMU, TRNAU1AP, TRPM2, TRPT1, TSC22D3, TSC22D4, TSEN2, TSLIG1, TSNARE1, TSPAN15, TSPAN4, TSPO, TSPOAP1, TSTD1, TTC7A, TTLL3, TTYH1, TTYH3, TUBE1, TUBG2, TUBGCP2, TULP4, TUSC3, TXNDC12, TXNL4A, TYK2, TYRO3, TYSND1, U2AF1, U2AF2, UBAC2, UBALD1, UBAP2L, UBE2B, UBE2D3, UBE2I, UBE2J2, UBE2K, UBE2L6, UBE3A, UBE3C, UBL5, UBP1, UBQLN1, UBTF, UBXN11, UCHL3, UCK1, UCKL1, UFC1, UFD1, ULK3, UNC13B, UNC50, UPF1, UPF3A, UPP1, UQCR10, UQCRC2, USH1C, USP16, USP19, USP20, USP36, USP54, UTP18, UTP23, UTP6, VAMP3, VAV2, VDAC2, VEGFB, VGLL4, VKORC1, VPS13C, VPS29, VPS33B, VPS35, VPS36, VPS41, VPS45, VRK1, VRK3, VSTM2A, VSTM2B, VSTM2L, VTI1B, VWA1, WAC, WASF3, WBP1, WBP2, WDR18, WDR19, WDR6, WDR70, WDR83, WFDC1, WIZ, WNK1, XIAP, XPA, YDJC, YIF1B, YIPF1, YIPF2, YJEFN3, YJU2B, YPEL5, YTHDC1, YWHAE, ZBED11, ZBTB47, ZBTB7A, ZCCHC10, ZCWPW1, ZDHHC16, ZDHHC8, ZER1, ZFAND1, ZFAND5, ZFPL1, ZFYVE19, ZFYVE21, ZFYVE27, ZHX1, ZHX2, ZMIZ2, ZMYM6, ZMYND11, ZMYND8, ZNF106, ZNF135, ZNF138, ZNF207, ZNF277, ZNF280D, ZNF316, ZNF365, ZNF384, ZNF385A, ZNF385B, ZNF415, ZNF417, ZNF420, ZNF428, ZNF506, ZNF517, ZNF530, ZNF577, ZNF638, ZNF655, ZNF688, ZNF692, ZNF721, ZNF761, ZNF875, ZNF98, ZNG1B, ZNG1E, ZSCAN18, ZSWIM7, ZYX
